Paper: PMC5957051
Gene lists read by software from the paper's tables and supplementary files (Rummagene). Names were converted to human gene symbols, whatever the organism studied; row order is not kept.

Column: peerj-06-4686-s004.txt--ELF1
Caption: Raw dataLis of all the targets information of all the transcription factors  Click here for additional data file
Genes (74): TBP, YY1, IRF4, BATF, MAZ, NFYB, E2F4, SOX2, TCF12, GATA3, GATA1, POLR3G, ZNF281, SREBF1, ESR1, SRF, TCF3, TFAP2C, SP1, FOSL1, JUND, ELF1, EBF1, POU5F1, FOSL2, ZNF143, JUN, STAT1, REST, RFX5, GTF3C2, BHLHE40, TFAP2A, ELK1, MAX, NR4A1, TCF7L2, NR2C2, ZBTB33, MYC, TEAD1, PAX5, ESRRA, CTCF, NFYA, EGR1, SPI1, BDP1, ZEB1, ZNF217, NR3C1, PBX3, ETS1, GFI1, RUNX3, USF1, STAT5A, BARHL2, HSF1, E2F1, TAL1, NRF1, GABPA, USF2, NFKB1, BRF1, RXRA, TEAD4, ZNF263, PRDM1, CEBPB, ELK4, NANOG, MAFF

Column: peerj-06-4686-s001.csv--Unnamed_3
Caption: possible categories of action. The APP modulation categories and their interpretations are listed in **Table S1**  Table S1 & Table S2Inferred APP and STK16 modulated triplets and their modulation categories  Click here for additional data file
Genes (214): CDK4, POLR3A, KLHDC2, WRAP53, TP53, ROMO1, AEN, ATG3, CPSF3, DDX27, VPS25, PIGU, FBXO22, CLN3, AMPD2, SERINC1, PI4KA, PRKACB, EIF2B1, TEX264, ADPRHL1, CCT2, ELOF1, FAM234A, NELFCD, WDR37, DCUN1D5, PSME3, ZDHHC4, IL10RB, RALY, TIMM8B, NIP7, TOR1AIP2, FASTKD4, HSPE1, PPM1G, GAR1, PRKCSH, ALG3, TPRG1L, PPIB, HSPA5, SNRPB2, LSM5, TMEM258, ATP6V0A2, ALG8, PDCD2, RAB5C, PYM1, CIPC, GTF3C6, TMEM60, KCNC3, CERS5, RAB5IF, C1QBP, ZNF3, ELP6, SLC52A2, DCAF13, NOP14, MANF, CCDC28A, N4BP2L1, SNRPG, SLC50A1, SEC61G, TRAFD1, MRPL47, PTBP3, COQ9, SSBP1, HSP90B1, RFC4, C19orf53, AUP1, SLC39A7, MINK1, CFAP298, BRIX1, COG7, PSMB1, TMEM208, RPS27L, GMFB, TTC27, LSM8, TRMT112, VPS16, PSMA4, APH1A, TMCO1, WDR55, CMC1, RNF167, POGLUT1, SF3B4, LMAN2, TBCE, ACAD10, SLC35B2, EMC8, HSPD1, HM13, VAPB, DESI2, TNFRSF10B, NXT1, SMIM20, EIF6, AP3B1, PRELID1, SMAP2, P4HB, PSMB3, METAP2, COMMD5, DDX49, MTCH1, CHCHD5, PSMD13, SERPINI1, RNF207, METTL23, WDR46, RARS2, EDEM2, DGUOK, BET1L, DPP3, SKIC8, TMA16, TSPAN31, DNTTIP1, URM1, VPS53, THG1L, BANF1, SRA1, COA4, ADSL, MPDU1, RPL26L1, HSD17B10, ITPA, APEX2, DBI, LLPH, GPR108, DCAF11, MLH1, MVB12A, ARF4, LTV1, COPZ1, ABCF1, TAF7, SSRP1, MOB3A, PSMB4, ZNF18, MAPK1, CKS1B, SDF2L1, VMP1, HMBS, CDIN1, NIFK, FLAD1, RWDD4, APRT, PCGF1, SCNM1, ZER1, PLOD3, POLR2H, KCTD5, SHOC2, CLPTM1L, CYB561D2, ZNF672, FAM161B, WDR83OS, NOP10, CIAO2A, AAR2, DTYMK, MITD1, SSR2, CHID1, SCAMP3, PUM3, PET100, ERGIC3, UNC50, KATNA1, DDX39A, MPLKIP, ACO2, NUDT1, CSTF1, ARHGEF7, RCAN1, SURF4, PHF5A, SLC35A4, ALYREF, CENPO, PIGT, SPTAN1, CLCN6, SDF2
